Paper: PMC9986671 (part 45 of 57)
Source: Rummagene, which extracts columns of genes from supplementary tables. Genes are given as human symbols even where the study used another organism, and not in the table's order.

Column: 41598_2023_30892_MOESM3_ESM.xlsx-GSE48350-Unnamed_761
Caption: infection (Fig. 1a and Supplementary 1). Pathway Analysis of upregulated genes showed AGE-RAGE and p5**3**  Supplementary Information 3
Genes (17): ATP6V1D CAMK2D CCT4 CDK10 CLIP1 DIS3L2 DNAAF6 DTX4 MDH2 NDUFB5 NDUFS6 NFX1 P4HB SAE1 SCAMP1 SLC43A2 WBP4

Column: 41598_2023_30892_MOESM3_ESM.xlsx-GSE48350-Unnamed_762
Caption: infection (Fig. 1a and Supplementary 1). Pathway Analysis of upregulated genes showed AGE-RAGE and p5**3**  Supplementary Information 3
Genes (16): ATF6B CCDC106 CDK12 COPE HNRNPH1 NUP50 OTX1 PTPN4 RAD23A RNF121 SCAMP3 STIM2 TSNAX UTP3 ZBTB48 ZC3H15

Column: 41598_2023_30892_MOESM3_ESM.xlsx-GSE48350-Unnamed_763
Caption: infection (Fig. 1a and Supplementary 1). Pathway Analysis of upregulated genes showed AGE-RAGE and p5**3**  Supplementary Information 3
Genes (15): CDK13 CPTP DDOST ERP29 FUOM HSPA9 KDM5B LRRC28 OSER1 POLDIP2 PRCC RBBP4 RPUSD2 SLC25A36 YIPF3

Column: 41598_2023_30892_MOESM3_ESM.xlsx-GSE48350-Unnamed_764
Caption: infection (Fig. 1a and Supplementary 1). Pathway Analysis of upregulated genes showed AGE-RAGE and p5**3**  Supplementary Information 3
Genes (15): ACBD6 ANKRD40 CPEB4 GNA13 KDM5C NDUFB2 PIK3C3 PRKAR1A PUF60 RPA2 SLAIN2 SLC25A35 STRAP STX10 TBC1D7

Column: 41598_2023_30892_MOESM3_ESM.xlsx-GSE48350-Unnamed_765
Caption: infection (Fig. 1a and Supplementary 1). Pathway Analysis of upregulated genes showed AGE-RAGE and p5**3**  Supplementary Information 3
Genes (17): CAMK2N1 CCNJ CDK16 FAM168B FOXK2 GLYR1 MRFAP1L1 NAA38 PNPT1 PSME3 RBBP6 SEC22B TGFB2 TMCO1 UBE2G1 UMPS VPS26A

Column: 41598_2023_30892_MOESM3_ESM.xlsx-GSE48350-Unnamed_766
Caption: infection (Fig. 1a and Supplementary 1). Pathway Analysis of upregulated genes showed AGE-RAGE and p5**3**  Supplementary Information 3
Genes (16): AASDHPPT CBX5 CCNF DCTN5 ELL LETM1 LRRC75A MAPRE1 NOTCH2 PPP1R12C PPP2R3C PYCR3 RBBP7 TBPL1 UBE2G2 ZBTB40

Column: 41598_2023_30892_MOESM3_ESM.xlsx-GSE48350-Unnamed_767
Caption: infection (Fig. 1a and Supplementary 1). Pathway Analysis of upregulated genes showed AGE-RAGE and p5**3**  Supplementary Information 3
Genes (16): ATP6V0C CBX3 CDIP1 CUL3 DDX25 DHX57 LRP6 MAPK1 MTRF1L NLE1 PFAS PLEKHA5 TBCD TMEM59 VPS26B WASF1

Column: 41598_2023_30892_MOESM3_ESM.xlsx-GSE48350-Unnamed_768
Caption: infection (Fig. 1a and Supplementary 1). Pathway Analysis of upregulated genes showed AGE-RAGE and p5**3**  Supplementary Information 3
Genes (13): ALDH4A1 CUL1 DNAJC11 LRIG3 LYRM2 MIB2 OGFOD1 PRDX5 RAB7A RBM4B SLC25A11 SLC25A28 ZNF500

Column: 41598_2023_30892_MOESM3_ESM.xlsx-GSE48350-Unnamed_769
Caption: infection (Fig. 1a and Supplementary 1). Pathway Analysis of upregulated genes showed AGE-RAGE and p5**3**  Supplementary Information 3
Genes (16): ATP5MC2 CMSS1 ITPR1 KDM4B MIEN1 NPM3 PNPO PSMC1 R3HCC1L RIOK1 SAMHD1 SPATA24 TBCB UGGT2 ZDHHC24 ZNF277

Column: 41598_2023_30892_MOESM3_ESM.xlsx-GSE48350-Unnamed_770
Caption: infection (Fig. 1a and Supplementary 1). Pathway Analysis of upregulated genes showed AGE-RAGE and p5**3**  Supplementary Information 3
Genes (16): ATP5MC1 AZIN1 CCNL2 CDC50A CDK19 ITPR2 MEST NAA25 NLE1 PARD6A PER3 PPP2CA PSMC2 SLC25A6 TBCA ZC3H10

Column: 41598_2023_30892_MOESM3_ESM.xlsx-GSE48350-Unnamed_771
Caption: infection (Fig. 1a and Supplementary 1). Pathway Analysis of upregulated genes showed AGE-RAGE and p5**3**  Supplementary Information 3
Genes (16): B3GAT3 CDC37L1 GTF3C1 HS2ST1 KRABD5 MAD2L1 NMRAL1 PNO1 PNRC2 POLR1F PPP1CA RASAL2 RNF169 TMEM116 VHL ZNF697

Column: 41598_2023_30892_MOESM3_ESM.xlsx-GSE48350-Unnamed_772
Caption: infection (Fig. 1a and Supplementary 1). Pathway Analysis of upregulated genes showed AGE-RAGE and p5**3**  Supplementary Information 3
Genes (16): ACAD10 CCDC90B CCNT1 COQ4 CUL4A DCLRE1C DPY19L4 EMC7 LRRC8A MDH1B MRPL16 NDUFB9 PA2G4 PHF21A RBM3 RFXAP

Column: 41598_2023_30892_MOESM3_ESM.xlsx-GSE48350-Unnamed_773
Caption: infection (Fig. 1a and Supplementary 1). Pathway Analysis of upregulated genes showed AGE-RAGE and p5**3**  Supplementary Information 3
Genes (17): ATP9B BAG5 DOCK3 EIF2S3 FKBP1B IRGQ JADE2 LCMT1 MARCKS MYNN NDUFB7 PRDX6 RBM4 TMPO USP28 ZBTB24 ZNF594

Column: 41598_2023_30892_MOESM3_ESM.xlsx-GSE48350-Unnamed_774
Caption: infection (Fig. 1a and Supplementary 1). Pathway Analysis of upregulated genes showed AGE-RAGE and p5**3**  Supplementary Information 3
Genes (17): ARID2 ASAH1 ASB8 CAPRIN1 DOCK8 ESYT2 GTF3C5 IMP3 MTMR9 NACC1 PFKM PIKFYVE RANBP2 SEC23B SLC61A1 TMEM198 UBE2D1

Column: 41598_2023_30892_MOESM3_ESM.xlsx-GSE48350-Unnamed_775
Caption: infection (Fig. 1a and Supplementary 1). Pathway Analysis of upregulated genes showed AGE-RAGE and p5**3**  Supplementary Information 3
Genes (17): BRWD1 CFAP36 CYLD DIMT1 GNPDA1 IMP4 MPG MRPL17 NDUFA7 NDUFB6 NFYB PDE3B RPL10 SLC15A4 SNAPC3 TRMT61B ZNF689

Column: 41598_2023_30892_MOESM3_ESM.xlsx-GSE48350-Unnamed_776
Caption: infection (Fig. 1a and Supplementary 1). Pathway Analysis of upregulated genes showed AGE-RAGE and p5**3**  Supplementary Information 3
Genes (16): ARL6IP1 COPS7B GCAT HSPB1 MMAB NDUFB5 PPP5C RBM5 SAE1 SLC25A44 SLC30A5 SLC31A1 TAF6 TMEM165 WWC2 XPNPEP3

Column: 41598_2023_30892_MOESM3_ESM.xlsx-GSE48350-Unnamed_777
Caption: infection (Fig. 1a and Supplementary 1). Pathway Analysis of upregulated genes showed AGE-RAGE and p5**3**  Supplementary Information 3
Genes (16): AP2M1 CEP350 COPS7A ELAVL3 FOXJ3 GBF1 GDE1 GPR180 JADE2 KDM6A NAA16 NDUFB3 PPP1R3F PYCR3 SCLY SLC30A1

Column: 41598_2023_30892_MOESM3_ESM.xlsx-GSE48350-Unnamed_778
Caption: infection (Fig. 1a and Supplementary 1). Pathway Analysis of upregulated genes showed AGE-RAGE and p5**3**  Supplementary Information 3
Genes (14): ATP5MC2 CCND3 CDK13 GLMN HNRNPUL1 MAK16 MTMR4 NFKBIZ PPP1R3B RANBP6 RPL15 SLC25A37 TSLIG3A ZNF684

Column: 41598_2023_30892_MOESM3_ESM.xlsx-GSE48350-Unnamed_779
Caption: infection (Fig. 1a and Supplementary 1). Pathway Analysis of upregulated genes showed AGE-RAGE and p5**3**  Supplementary Information 3
Genes (16): ADAP1 ATP5PB CAPN1 CDK16 GUSB MRPL12 PWP1 RAB11A RPL18 RPL26L1 SLC25A46 SNRK UBE2V2 UPRT YBX3 ZBTB45

Column: 41598_2023_30892_MOESM3_ESM.xlsx-GSE48350-Unnamed_780
Caption: infection (Fig. 1a and Supplementary 1). Pathway Analysis of upregulated genes showed AGE-RAGE and p5**3**  Supplementary Information 3
Genes (16): AREL1 ARHGEF40 ATAT1 CNOT4 DTD2 GEMIN6 IQCK KIF20B LUC7L3 MRPL13 PRC1 PRCP RABEPK TGFB1I1 UBAP2L ZNF175

Column: 41598_2023_30892_MOESM3_ESM.xlsx-GSE48350-Unnamed_781
Caption: infection (Fig. 1a and Supplementary 1). Pathway Analysis of upregulated genes showed AGE-RAGE and p5**3**  Supplementary Information 3
Genes (15): ATP5MC1 CARD8 CDK9 GEMIN7 MRPL20 PDE5A PPM1G PRPF31 RFT1 RNF157 SBF2 SLC25A32 TRMT44 VPS33A ZNF174

Column: 41598_2023_30892_MOESM3_ESM.xlsx-GSE48350-Unnamed_782
Caption: infection (Fig. 1a and Supplementary 1). Pathway Analysis of upregulated genes showed AGE-RAGE and p5**3**  Supplementary Information 3
Genes (15): ARL6IP6 CNOT2 CYBA DCAF8 GCDH HSPH1 KLHL12 LUC7L2 NCLN NUP42 RBM3 TERF2IP TTC9C VIPAS39 VPS33B

Column: 41598_2023_30892_MOESM3_ESM.xlsx-GSE48350-Unnamed_783
Caption: infection (Fig. 1a and Supplementary 1). Pathway Analysis of upregulated genes showed AGE-RAGE and p5**3**  Supplementary Information 3
Genes (15): ABT1 CDC37L1 DTWD1 ENO1 L3MBTL2 LRPPRC MAFG MUL1 P4HB PFDN1 PON2 RAB3GAP1 RPF2 SLC30A1 VTI1A

Column: 41598_2023_30892_MOESM3_ESM.xlsx-GSE48350-Unnamed_784
Caption: infection (Fig. 1a and Supplementary 1). Pathway Analysis of upregulated genes showed AGE-RAGE and p5**3**  Supplementary Information 3
Genes (16): ATP5PD CCNB1 COP1 ENSA HMGXB3 JMJD4 NRIP3 PFDN2 PLA2G15 RBM4 SLC25A33 SPIRE2 TOMM6 TPGS1 UBALD1 ZNF623

Column: 41598_2023_30892_MOESM3_ESM.xlsx-GSE48350-Unnamed_785
Caption: infection (Fig. 1a and Supplementary 1). Pathway Analysis of upregulated genes showed AGE-RAGE and p5**3**  Supplementary Information 3
Genes (16): ABI1 ATP5F1B CEMP1 DBP DCAF6 EIF4G3 GALNT11 HAGH IVNS1ABP JMJD6 LRRC8A PRP4K SLC25A36 SPEN UBE2V2 ZNF268

Column: 41598_2023_30892_MOESM3_ESM.xlsx-GSE48350-Unnamed_786
Caption: infection (Fig. 1a and Supplementary 1). Pathway Analysis of upregulated genes showed AGE-RAGE and p5**3**  Supplementary Information 3
Genes (14): AHCYL1 CCDC137 CCDC148 DOP1A EIF4G2 GLE1 IARS2 LYN NTMT1 PFDN4 PTCD2 RLIM ZNF678 ZWILCH

Column: 41598_2023_30892_MOESM3_ESM.xlsx-GSE48350-Unnamed_787
Caption: infection (Fig. 1a and Supplementary 1). Pathway Analysis of upregulated genes showed AGE-RAGE and p5**3**  Supplementary Information 3
Genes (16): AFG2B ANAPC5 ARHGEF25 CCNI CTC1 DIP2A KLHL21 LAMTOR5 NDUFA10 PDE12 RNF10 SLC33A2 VAC14 WTAP ZC3H10 ZNF622

Column: 41598_2023_30892_MOESM3_ESM.xlsx-GSE48350-Unnamed_788
Caption: infection (Fig. 1a and Supplementary 1). Pathway Analysis of upregulated genes showed AGE-RAGE and p5**3**  Supplementary Information 3
Genes (15): ATP5F1E CMTM4 CTNS GUF1 GUSB HMGA1 KDM3A NUCKS1 PIH1D1 PLEKHB2 RNF11 RNF169 RNF19A SLC1A4 SLC25A53

Column: 41598_2023_30892_MOESM3_ESM.xlsx-GSE48350-Unnamed_789
Caption: infection (Fig. 1a and Supplementary 1). Pathway Analysis of upregulated genes showed AGE-RAGE and p5**3**  Supplementary Information 3
Genes (16): ABCA3 ANKRD33B ATF6B CCNH CHP1 CMIP COLGALT1 DOLK DTNBP1 MED4 MIER1 RTN4 SLC25A32 SNRNP200 VDAC3 ZNF594

Column: 41598_2023_30892_MOESM3_ESM.xlsx-GSE48350-Unnamed_790
Caption: infection (Fig. 1a and Supplementary 1). Pathway Analysis of upregulated genes showed AGE-RAGE and p5**3**  Supplementary Information 3
Genes (14): ABCC4 BBIP1 DUSP16 ERI3 ISG20 LCA5 LRRC59 PLEKHB1 RPL10 TATDN1 THBS3 TMEM161B VIPAS39 ZNF565

Column: 41598_2023_30892_MOESM3_ESM.xlsx-GSE48350-Unnamed_791
Caption: infection (Fig. 1a and Supplementary 1). Pathway Analysis of upregulated genes showed AGE-RAGE and p5**3**  Supplementary Information 3
Genes (15): CERT1 DUS3L GCC2 GNA13 H2AX MRPL24 N4BP2 NPHP3 P4HB QDPR RNASEH2B TAPT1 TMEM160 TMSB10 TRMT2A

Column: 41598_2023_30892_MOESM3_ESM.xlsx-GSE48350-Unnamed_792
Caption: infection (Fig. 1a and Supplementary 1). Pathway Analysis of upregulated genes showed AGE-RAGE and p5**3**  Supplementary Information 3
Genes (16): ANKRD46 ARL6 CAMTA2 CYB5D2 DDX19A DGUOK FAM168A GPX4 OSER1 OTULINL RCL1 RGS10 SNUPN TMEM147 TMEM41A XRCC4

Column: 41598_2023_30892_MOESM3_ESM.xlsx-GSE48350-Unnamed_793
Caption: infection (Fig. 1a and Supplementary 1). Pathway Analysis of upregulated genes showed AGE-RAGE and p5**3**  Supplementary Information 3
Genes (14): CCAR2 DNMT3A ISG20L2 MAPKAP1 MRPL21 PDE7A POGZ PPP2R3C SS18L1 TAF4B THUMPD3 TMEM165 TRAPPC6A XRCC3

Column: 41598_2023_30892_MOESM3_ESM.xlsx-GSE48350-Unnamed_794
Caption: infection (Fig. 1a and Supplementary 1). Pathway Analysis of upregulated genes showed AGE-RAGE and p5**3**  Supplementary Information 3
Genes (14): ATXN7L3B CMTR1 CYCS EIF1 FAM120A ISOC2 POP7 RASSF7 RNF40 STK36 TERF2IP ZDHHC3 ZDHHC6 ZFP91

Column: 41598_2023_30892_MOESM3_ESM.xlsx-GSE48350-Unnamed_795
Caption: infection (Fig. 1a and Supplementary 1). Pathway Analysis of upregulated genes showed AGE-RAGE and p5**3**  Supplementary Information 3
Genes (16): ACADSB CCNC ERAL1 FAM220A GPR153 LUC7L3 PRNP PSPH PTP4A1 RNF41 TESK1 THEM4 TYW1 VPS26B YWHAE ZDHHC4

Column: 41598_2023_30892_MOESM3_ESM.xlsx-GSE48350-Unnamed_796
Caption: infection (Fig. 1a and Supplementary 1). Pathway Analysis of upregulated genes showed AGE-RAGE and p5**3**  Supplementary Information 3
Genes (15): ANKRD54 CALM3 CS GCC2 GGT7 MAPK6 NUCLEOLIN PRDX5 PRR7 PTP4A2 SLC38A9 SPATA24 THOP1 TRPC4AP UBAC2

Column: 41598_2023_30892_MOESM3_ESM.xlsx-GSE48350-Unnamed_797
Caption: infection (Fig. 1a and Supplementary 1). Pathway Analysis of upregulated genes showed AGE-RAGE and p5**3**  Supplementary Information 3
Genes (16): ASPH CCAR2 CCDC137 CCDC88A CDK2AP1 DDX3X DPM1 DR1 ERP29 FAM53C HOXC5 INTS7 MRPL30 PKNOX1 SINHCAF ZNF586

Column: 41598_2023_30892_MOESM3_ESM.xlsx-GSE48350-Unnamed_798
Caption: infection (Fig. 1a and Supplementary 1). Pathway Analysis of upregulated genes showed AGE-RAGE and p5**3**  Supplementary Information 3
Genes (16): ANKRD40 CACFD1 CETN2 DNAJC25-GNG10 EIF5 MAST2 MNX1 PRPF4 SRD5A1 STAG1 TRAF3 USP14 ZDHHC4 ZNF292 ZNF584 ZNF721

Column: 41598_2023_30892_MOESM3_ESM.xlsx-GSE48350-Unnamed_799
Caption: infection (Fig. 1a and Supplementary 1). Pathway Analysis of upregulated genes showed AGE-RAGE and p5**3**  Supplementary Information 3
Genes (15): B3GALT6 CCNL2 CREBRF DHX57 ENDOG FAM135A GHITM KDM3A KLHL21 MTR NR2C2AP PACRGL RIOK3 RTN4RL1 SUV39H1

Column: 41598_2023_30892_MOESM3_ESM.xlsx-GSE48350-Unnamed_800
Caption: infection (Fig. 1a and Supplementary 1). Pathway Analysis of upregulated genes showed AGE-RAGE and p5**3**  Supplementary Information 3
Genes (15): ARF3 CCNL1 CDK19 DDX41 EIF4E2 ERH FASTKD2 HMGA1 LAPTM5 MIA3 MUC1 NFKB1 OGFOD1 PRPF6 RBPJ

Column: 41598_2023_30892_MOESM3_ESM.xlsx-GSE48350-Unnamed_801
Caption: infection (Fig. 1a and Supplementary 1). Pathway Analysis of upregulated genes showed AGE-RAGE and p5**3**  Supplementary Information 3
Genes (16): ACD AP2A1 ARF4 ATF5 DSTN FAF1 GLYR1 GNL3L MEA1 PPP2R3C PSMD8 SCAF11 SOS1 TIPRL TTC9C ZNF721

Column: 41598_2023_30892_MOESM3_ESM.xlsx-GSE48350-Unnamed_802
Caption: infection (Fig. 1a and Supplementary 1). Pathway Analysis of upregulated genes showed AGE-RAGE and p5**3**  Supplementary Information 3
Genes (16): ANKRD11 BRCA1 CCNL2 CDCA3 DNPH1 ELMO2 ENTPD6 GCLC GDI2 LRSAM1 LSM12 NT5DC3 PRRC2C SOS2 STK25 TRMT6

Column: 41598_2023_30892_MOESM3_ESM.xlsx-GSE48350-Unnamed_803
Caption: infection (Fig. 1a and Supplementary 1). Pathway Analysis of upregulated genes showed AGE-RAGE and p5**3**  Supplementary Information 3
Genes (15): AFF4 BABAM1 BMP1 CDC7 CHMP4B FOXH1 GTF2A1 HES4 HEXA LSM11 PHF21A RLIM THAP2 TMEM11 TSLIG1

Column: 41598_2023_30892_MOESM3_ESM.xlsx-GSE48350-Unnamed_804
Caption: infection (Fig. 1a and Supplementary 1). Pathway Analysis of upregulated genes showed AGE-RAGE and p5**3**  Supplementary Information 3
Genes (15): AAK1 CDC6 EFCAB7 EPB41L5 GPHN GTF2A2 HMBOX1 LAMTOR1 LRIF1 PRPF19 PSMD1 PTCD3 SLC66A2 THAP2 THAP4

Column: 41598_2023_30892_MOESM3_ESM.xlsx-GSE48350-Unnamed_805
Caption: infection (Fig. 1a and Supplementary 1). Pathway Analysis of upregulated genes showed AGE-RAGE and p5**3**  Supplementary Information 3
Genes (16): ABL1 CD2BP2 CSNK2A1 GUK1 KIF1B LAMTOR4 LUZP1 MDM4 MRPL35 MTERF3 PPP1R3F PPP5C PTCD2 SCG2 TAB2 UBE2Q1

Column: 41598_2023_30892_MOESM3_ESM.xlsx-GSE48350-Unnamed_806
Caption: infection (Fig. 1a and Supplementary 1). Pathway Analysis of upregulated genes showed AGE-RAGE and p5**3**  Supplementary Information 3
Genes (15): BCKDHA CTR9 FASN ISCU LETM2 LSM14B MAP4K1 NCOA2 RAD18 RNF38 THAP6 TMEM80 TUBGCP4 WTAP ZNF546

Column: 41598_2023_30892_MOESM3_ESM.xlsx-GSE48350-Unnamed_807
Caption: infection (Fig. 1a and Supplementary 1). Pathway Analysis of upregulated genes showed AGE-RAGE and p5**3**  Supplementary Information 3
Genes (15): ANKRD39 CDK16 EEA1 IDI1 MANBA NIFK PHF19 RBM14 RUFY1 SLC15A4 SUPT4H1 WARS1 WBP4 ZNF496 ZNF655

Column: 41598_2023_30892_MOESM3_ESM.xlsx-GSE48350-Unnamed_808
Caption: infection (Fig. 1a and Supplementary 1). Pathway Analysis of upregulated genes showed AGE-RAGE and p5**3**  Supplementary Information 3
Genes (14): B3GAT3 LRRC10B PEX11G PIK3R4 POMT2 PRKAR1B PRMT1 RBBP4 RBM15 STARD3NL TCF25 TUBA1C USP53 YWHAE

Column: 41598_2023_30892_MOESM3_ESM.xlsx-GSE48350-Unnamed_809
Caption: infection (Fig. 1a and Supplementary 1). Pathway Analysis of upregulated genes showed AGE-RAGE and p5**3**  Supplementary Information 3
Genes (16): ATP5PF BUD31 DDX3X GCDH GLMN GSTCD HJURP PCMTD2 PRKAR1A RBBP6 SLC25A3 SRP54 SSBP1 STRAP TUBA1B VMA22

Column: 41598_2023_30892_MOESM3_ESM.xlsx-GSE48350-Unnamed_810
Caption: infection (Fig. 1a and Supplementary 1). Pathway Analysis of upregulated genes showed AGE-RAGE and p5**3**  Supplementary Information 3
Genes (16): ADIPOR1 ALDOA ATP5ME CHD7 COX4I1 CTR9 CYB561D2 DDX55 KIF22 LSM5 PAXBP1 SMARCE1 SMPD2 TUBA1A UQCRC1 YEATS4

Column: 41598_2023_30892_MOESM3_ESM.xlsx-GSE48350-Unnamed_811
Caption: infection (Fig. 1a and Supplementary 1). Pathway Analysis of upregulated genes showed AGE-RAGE and p5**3**  Supplementary Information 3
Genes (14): ABCE1 ATP2A2 ATP5PD CHAF1B DDHD1 EFCAB14 IMMP1L IRS2 LSM3 NSUN4 PIK3R4 RBM18 UMPS UQCRC2

Column: 41598_2023_30892_MOESM3_ESM.xlsx-GSE48350-Unnamed_812
Caption: infection (Fig. 1a and Supplementary 1). Pathway Analysis of upregulated genes showed AGE-RAGE and p5**3**  Supplementary Information 3
Genes (15): ATP5F1B ATP6V0C BEST1 CDC42BPA CHAF1A CNOT4 CRELD2 EFCAB11 GLRX5 HMGB1 LETMD1 RIPK2 SLC2A11 ZFP36L2 ZMPSTE24

Column: 41598_2023_30892_MOESM3_ESM.xlsx-GSE48350-Unnamed_813
Caption: infection (Fig. 1a and Supplementary 1). Pathway Analysis of upregulated genes showed AGE-RAGE and p5**3**  Supplementary Information 3
Genes (14): APH1A CHD2 CHP1 CNOT7 DDX56 ELOVL5 EMG1 MED10 NCR3LG1 NXT2 PNRC2 STK40 TMEM175 ZNF277

Column: 41598_2023_30892_MOESM3_ESM.xlsx-GSE48350-Unnamed_814
Caption: infection (Fig. 1a and Supplementary 1). Pathway Analysis of upregulated genes showed AGE-RAGE and p5**3**  Supplementary Information 3
Genes (15): AFF4 CCDC90B CUL4A DDX54 DHX30 LARS1 LNP1 MAP4K3 MEN1 MRPL1 SIRT5 TADA1 TCP11L1 UBB ZNF274

Column: 41598_2023_30892_MOESM3_ESM.xlsx-GSE48350-Unnamed_815
Caption: infection (Fig. 1a and Supplementary 1). Pathway Analysis of upregulated genes showed AGE-RAGE and p5**3**  Supplementary Information 3
Genes (14): AFG2B ATP5F1D DDX51 ELOVL6 ENOPH1 FUNDC1 GPR107 NIN PPP1R9B PRPF31 RNF44 SF3B2 SLC43A2 TASP1

Column: 41598_2023_30892_MOESM3_ESM.xlsx-GSE48350-Unnamed_816
Caption: infection (Fig. 1a and Supplementary 1). Pathway Analysis of upregulated genes showed AGE-RAGE and p5**3**  Supplementary Information 3
Genes (15): ANKRD49 APC DERL1 DHX36 DIS3L2 GLRX2 IARS1 KIAA1143 LARS1 MRPL47 MTMR3 RPL10 RPRD1A TRIP13 UBE2Q1

Column: 41598_2023_30892_MOESM3_ESM.xlsx-GSE48350-Unnamed_817
Caption: infection (Fig. 1a and Supplementary 1). Pathway Analysis of upregulated genes showed AGE-RAGE and p5**3**  Supplementary Information 3
Genes (15): ARVCF ATP5F1E BAZ1A DDOST MEAF6 MGAT4B MRPL46 MYH10 PCBP2 RNF185 RNF40 TIMM13 TOMM6 UTP18 YWHAQ

Column: 41598_2023_30892_MOESM3_ESM.xlsx-GSE48350-Unnamed_818
Caption: infection (Fig. 1a and Supplementary 1). Pathway Analysis of upregulated genes showed AGE-RAGE and p5**3**  Supplementary Information 3
Genes (15): ABCB7 DDX50 DHX36 EIF4G3 ERI3 FOS HDLBP HSPA14 KLHDC10 METAP1 MNT SIRT2 SLC25A16 STIM1 YWHAG

Column: 41598_2023_30892_MOESM3_ESM.xlsx-GSE48350-Unnamed_819
Caption: infection (Fig. 1a and Supplementary 1). Pathway Analysis of upregulated genes showed AGE-RAGE and p5**3**  Supplementary Information 3
Genes (14): DDB2 EIF4G2 HAX1 HIVEP1 KLHDC3 NUCKS1 NUCLEOLIN PCBP2 PGRMC2 RBM33 SAP130 SF3B1 UTP25 VGF

Column: 41598_2023_30892_MOESM3_ESM.xlsx-GSE48350-Unnamed_820
Caption: infection (Fig. 1a and Supplementary 1). Pathway Analysis of upregulated genes showed AGE-RAGE and p5**3**  Supplementary Information 3
Genes (15): ARHGEF12 ARID4B CCT7 EIF4G1 GORASP2 H2BC21 HABP4 KLHDC4 MYNN N4BP1 NHP2 NPC1 RNF130 SLC7A6 SURF6

Column: 41598_2023_30892_MOESM3_ESM.xlsx-GSE48350-Unnamed_821
Caption: infection (Fig. 1a and Supplementary 1). Pathway Analysis of upregulated genes showed AGE-RAGE and p5**3**  Supplementary Information 3
Genes (14): COPS7B CPSF6 EXOSC1 HSDL1 MZT2A PEX3 PIK3C3 RNF11 SNX5 SYMPK TMEM141 UBAP2L WWOX ZNF555

Column: 41598_2023_30892_MOESM3_ESM.xlsx-GSE48350-Unnamed_822
Caption: infection (Fig. 1a and Supplementary 1). Pathway Analysis of upregulated genes showed AGE-RAGE and p5**3**  Supplementary Information 3
Genes (13): AASDHPPT CBX5 DYNLT1 GLUL GLYR1 L2HGDH MRPL50 NDUFS6 OAZ1 PPP1R12B PTBP1 SEC31A TOMM20

Column: 41598_2023_30892_MOESM3_ESM.xlsx-GSE48350-Unnamed_823
Caption: infection (Fig. 1a and Supplementary 1). Pathway Analysis of upregulated genes showed AGE-RAGE and p5**3**  Supplementary Information 3
Genes (15): AGFG1 ANKRD16 CD74 CHCHD5 ERGIC3 GIGYF2 INTS1 MRPL51 NUP50 SART1 SEC22B TBCC TTC9C UTP18 XRCC6

Column: 41598_2023_30892_MOESM3_ESM.xlsx-GSE48350-Unnamed_824
Caption: infection (Fig. 1a and Supplementary 1). Pathway Analysis of upregulated genes showed AGE-RAGE and p5**3**  Supplementary Information 3
Genes (14): ABHD2 COQ7 MRPL10 NDUFS1 PJA2 PPP1R12C PSMA4 RPA2 SKP1 SRP68 TMEM147 XRCC4 ZFP91 ZNF473

Column: 41598_2023_30892_MOESM3_ESM.xlsx-GSE48350-Unnamed_825
Caption: infection (Fig. 1a and Supplementary 1). Pathway Analysis of upregulated genes showed AGE-RAGE and p5**3**  Supplementary Information 3
Genes (15): ACSL1 ALDH4A1 ANKRD11 ATL3 AZIN1 CMTR1 CREB1 MRPL11 MTRF1L NAA38 PEMT SMDT1 SURF2 TUT1 VCF1

Column: 41598_2023_30892_MOESM3_ESM.xlsx-GSE48350-Unnamed_826
Caption: infection (Fig. 1a and Supplementary 1). Pathway Analysis of upregulated genes showed AGE-RAGE and p5**3**  Supplementary Information 3
Genes (15): ATP5F1A CALM3 DCTN5 EAF1 GLO1 NDUFS7 NR4A2 OAZ3 OXSM PER3 SARS2 SLC25A4 TBCCD1 TM9SF2 TMF1

Column: 41598_2023_30892_MOESM3_ESM.xlsx-GSE48350-Unnamed_827
Caption: infection (Fig. 1a and Supplementary 1). Pathway Analysis of upregulated genes showed AGE-RAGE and p5**3**  Supplementary Information 3
Genes (15): ANKRD12 CCNG1 COP1 HTT INTS7 MFN2 MRPL20 MVK NDUFS1 NR4A3 R3HCC1L SLC11A2 SNRPA1 SNW1 WRNIP1

Column: 41598_2023_30892_MOESM3_ESM.xlsx-GSE48350-Unnamed_828
Caption: infection (Fig. 1a and Supplementary 1). Pathway Analysis of upregulated genes showed AGE-RAGE and p5**3**  Supplementary Information 3
Genes (15): ACSL3 BLVRA CLN6 DCLRE1C DHX29 DIAPH3 GRPEL1 INTS5 MORN5 MRPL57 P4HTM SLC25A14 TARS1 TRNT1 ZNF512

Column: 41598_2023_30892_MOESM3_ESM.xlsx-GSE48350-Unnamed_829
Caption: infection (Fig. 1a and Supplementary 1). Pathway Analysis of upregulated genes showed AGE-RAGE and p5**3**  Supplementary Information 3
Genes (15): ABI1 ABL1 CCDC124 CCND3 DCTN6 DLG4 EIF4E2 MRPS18C NDUFB9 PARL PEMT PREPL STYXL1 TRAPPC10 ZNF268

Column: 41598_2023_30892_MOESM3_ESM.xlsx-GSE48350-Unnamed_830
Caption: infection (Fig. 1a and Supplementary 1). Pathway Analysis of upregulated genes showed AGE-RAGE and p5**3**  Supplementary Information 3
Genes (15): CENPF CTC1 DCTN1 ELP1 GTF3C5 JMJD6 LAMTOR4 MRPL54 NAA25 PPME1 RELL2 RGL2 SFT2D2 SKIC2 ZNF544

Column: 41598_2023_30892_MOESM3_ESM.xlsx-GSE48350-Unnamed_831
Caption: infection (Fig. 1a and Supplementary 1). Pathway Analysis of upregulated genes showed AGE-RAGE and p5**3**  Supplementary Information 3
Genes (15): AP2A1 BRCA1 CENPI CFAP20 DOP1A KDM5A KHSRP MRPL55 PNKP SLC15A4 SOS1 STAM2 ZBTB47 ZNF264 ZNF576

Column: 41598_2023_30892_MOESM3_ESM.xlsx-GSE48350-Unnamed_832
Caption: infection (Fig. 1a and Supplementary 1). Pathway Analysis of upregulated genes showed AGE-RAGE and p5**3**  Supplementary Information 3
Genes (15): AFG3L2 ANKRD28 BABAM1 ETNK1 ISCU KDM5B KIF15 MDH1B NDUFB5 PPFIA1 RBM4B RNF19B RNF34 TMA7 TMEM69

Column: 41598_2023_30892_MOESM3_ESM.xlsx-GSE48350-Unnamed_833
Caption: infection (Fig. 1a and Supplementary 1). Pathway Analysis of upregulated genes showed AGE-RAGE and p5**3**  Supplementary Information 3
Genes (14): ARV1 ATP6V1A B4GALT3 BABAM1 CARHSP1 CYBRD1 MAK16 MRPL27 PDAP1 PPFIA3 PSMB4 RRBP1 TAOK2 YEATS4

Column: 41598_2023_30892_MOESM3_ESM.xlsx-GSE48350-Unnamed_834
Caption: infection (Fig. 1a and Supplementary 1). Pathway Analysis of upregulated genes showed AGE-RAGE and p5**3**  Supplementary Information 3
Genes (14): ACVR1B ARV1 ASNS ATG9A ATP5MC2 BBIP1 DTX4 GGA3 PDE12 PRCC U2SURP YPEL1 ZNF565 ZNRD2

Column: 41598_2023_30892_MOESM3_ESM.xlsx-GSE48350-Unnamed_835
Caption: infection (Fig. 1a and Supplementary 1). Pathway Analysis of upregulated genes showed AGE-RAGE and p5**3**  Supplementary Information 3
Genes (14): AKAP9 DNAJC27 HMGCL KATNB1 LMTK2 LSM5 MRPL24 PNISR PSMB3 RBBP4 SEC13 SNAPC5 TOGARAM1 TSR1

Column: 41598_2023_30892_MOESM3_ESM.xlsx-GSE48350-Unnamed_836
Caption: infection (Fig. 1a and Supplementary 1). Pathway Analysis of upregulated genes showed AGE-RAGE and p5**3**  Supplementary Information 3
Genes (15): EBAG9 GTF2F1 HYAL3 LSM4 MIEN1 MRPL21 POGLUT3 POLB PSMB1 PUF60 TAF8 TMEM127 VDAC3 WARS1 WBP11

Column: 41598_2023_30892_MOESM3_ESM.xlsx-GSE48350-Unnamed_837
Caption: infection (Fig. 1a and Supplementary 1). Pathway Analysis of upregulated genes showed AGE-RAGE and p5**3**  Supplementary Information 3
Genes (15): CLPTM1 COA8 DBP DNAJC21 KIF22 LSM3 MRPL22 NCLN PLA2G15 RBBP6 RNF40 TSLIG3A TTLL11 ZNF451 ZNRD2

Column: 41598_2023_30892_MOESM3_ESM.xlsx-GSE48350-Unnamed_838
Caption: infection (Fig. 1a and Supplementary 1). Pathway Analysis of upregulated genes showed AGE-RAGE and p5**3**  Supplementary Information 3
Genes (15): ATP6V1H DISP2 EIF5 HNRNPUL1 IFT38 KIF1B LAMB1 LEO1 LNP1 NTMT1 PLOD3 SNRPB2 TADA1 VDAC1 ZNF629

Column: 41598_2023_30892_MOESM3_ESM.xlsx-GSE48350-Unnamed_839
Caption: infection (Fig. 1a and Supplementary 1). Pathway Analysis of upregulated genes showed AGE-RAGE and p5**3**  Supplementary Information 3
Genes (15): ARIH1 EZR GPATCH11 MAPK12 NAPEPLD NUDT19 PDE4A RAN RNF181 STAT6 STX18 TMX2 WASF2 ZC3H15 ZNF623

Column: 41598_2023_30892_MOESM3_ESM.xlsx-GSE48350-Unnamed_840
Caption: infection (Fig. 1a and Supplementary 1). Pathway Analysis of upregulated genes showed AGE-RAGE and p5**3**  Supplementary Information 3
Genes (15): ENO1 HSPA9 IARS1 IGHMBP2 LRRC8A NUDT15 ODAD3 PFN2 PIGS PMS1 POLL RALGAPB SMARCE1 SPATA2L UTP14A

Column: 41598_2023_30892_MOESM3_ESM.xlsx-GSE48350-Unnamed_841
Caption: infection (Fig. 1a and Supplementary 1). Pathway Analysis of upregulated genes showed AGE-RAGE and p5**3**  Supplementary Information 3
Genes (15): ACBD6 CCT2 CDC25A DCAF4 HOMEZ LLGL2 LRSAM1 NEDD8 NF2 NKTR RNF26 SPATA33 STIM2 TOPBP1 ZNF622

Column: 41598_2023_30892_MOESM3_ESM.xlsx-GSE48350-Unnamed_842
Caption: infection (Fig. 1a and Supplementary 1). Pathway Analysis of upregulated genes showed AGE-RAGE and p5**3**  Supplementary Information 3
Genes (14): ANKIB1 EIF4G2 ERP29 FAM131A MALSU1 PNRC1 SCYL2 SEC13 STMN1 TBCB TSHZ1 VCP ZNF438 ZNF621

Column: 41598_2023_30892_MOESM3_ESM.xlsx-GSE48350-Unnamed_843
Caption: infection (Fig. 1a and Supplementary 1). Pathway Analysis of upregulated genes showed AGE-RAGE and p5**3**  Supplementary Information 3
Genes (15): EARS2 NLN PIGT PNRC2 POLG PTBP1 SEC23B SLC27A2 STARD3NL STX10 TAF8 TBCA TMED10 TRMT10C ZNF554

Column: 41598_2023_30892_MOESM3_ESM.xlsx-GSE48350-Unnamed_844
Caption: infection (Fig. 1a and Supplementary 1). Pathway Analysis of upregulated genes showed AGE-RAGE and p5**3**  Supplementary Information 3
Genes (15): AAMP ACAD9 ASB6 CCDC148 CUL4A DLG1 EXOSC6 GM2A GNG10 INO80C MDH1 MECR MRPL38 RBM6 TARS1

Column: 41598_2023_30892_MOESM3_ESM.xlsx-GSE48350-Unnamed_845
Caption: infection (Fig. 1a and Supplementary 1). Pathway Analysis of upregulated genes showed AGE-RAGE and p5**3**  Supplementary Information 3
Genes (14): ACOT7 CFAP263 EXOSC4 KHDRBS1 KLF10 MRPL39 PFKM PTPN1 SEL1L SGPL1 TMEM116 TSLIG3C USP9X ZFP91

Column: 41598_2023_30892_MOESM3_ESM.xlsx-GSE48350-Unnamed_846
Caption: infection (Fig. 1a and Supplementary 1). Pathway Analysis of upregulated genes showed AGE-RAGE and p5**3**  Supplementary Information 3
Genes (14): CTU2 H3C7 KCNAB2 MACROH2A1 MRPL36 NHLRC3 NICN1 RANGRF RTN4 SAMM50 SCYL3 STAT1 TRMT61B TXNDC9

Column: 41598_2023_30892_MOESM3_ESM.xlsx-GSE48350-Unnamed_847
Caption: infection (Fig. 1a and Supplementary 1). Pathway Analysis of upregulated genes showed AGE-RAGE and p5**3**  Supplementary Information 3
Genes (14): BAG4 CHPT1 CREM DOCK4 EBP H2AX MDH2 METAP2 MRPL37 NDUFA1 POLR1G SCAND1 SCAP STX18

Column: 41598_2023_30892_MOESM3_ESM.xlsx-GSE48350-Unnamed_848
Caption: infection (Fig. 1a and Supplementary 1). Pathway Analysis of upregulated genes showed AGE-RAGE and p5**3**  Supplementary Information 3
Genes (13): ARL6IP1 CCNB1 EXOSC3 GMPS IGHMBP2 MAP4 MRPL35 NAA16 PPP2R5B SLC25A38 SMDT1 SOX12 UTP3

Column: 41598_2023_30892_MOESM3_ESM.xlsx-GSE48350-Unnamed_849
Caption: infection (Fig. 1a and Supplementary 1). Pathway Analysis of upregulated genes showed AGE-RAGE and p5**3**  Supplementary Information 3
Genes (15): ABITRAM BAG1 BCL11A CAMTA1 CCT7 CLPP DERL1 ELAVL1 GDE1 LRRC28 PIGV PPP2R5C SARS2 SLC25A32 STMN3

Column: 41598_2023_30892_MOESM3_ESM.xlsx-GSE48350-Unnamed_850
Caption: infection (Fig. 1a and Supplementary 1). Pathway Analysis of upregulated genes showed AGE-RAGE and p5**3**  Supplementary Information 3
Genes (13): ARAP1 ASPH DUS3L ENO1 MALSU1 MED31 MRPL32 POLB PSAP SS18L1 STAT3 TSNAX VIPAS39

Column: 41598_2023_30892_MOESM3_ESM.xlsx-GSE48350-Unnamed_851
Caption: infection (Fig. 1a and Supplementary 1). Pathway Analysis of upregulated genes showed AGE-RAGE and p5**3**  Supplementary Information 3
Genes (15): DCAF5 EXOSC7 G3BP1 MRPL42 NDUFV3 OSER1 PWP1 SAFB2 SAMD4A SENP2 SIAH2 TMEM101 YIPF2 ZNF512 ZNF611
